Gene lists read by software from the paper's tables and supplementary files (Rummagene). Names were converted to human gene symbols, whatever the organism studied; row order is not kept.

Genes (7): MYO1C, STARD13, CAMP, ALDH16A1, SPG7, ABR, SLC15A4
Column: 13195_2023_1232_MOESM2_ESM.xlsx-STable6-Unnamed_2
Caption: EPIC array, none of the CpGs reached the experiment-wide Bonferroni-corrected significance threshold α = 7.5**1**  Additional file 2: Supplementary Table 1. AD case control EWAS, Oxford dataset, P < 1.00E-05; test statistics after adjustment of DNAm data with estimated cell type compositions. Supplementary Table 2. AD Braak stage EWAS, Oxford dataset, P < 1.00E-05; test statistics after adjustment of DNAm data with estimated cell type compositions. Supplementary Table 3. Braak stage variance explained by PES with different P-value thresholds. Supplementary Table 4. Genomic Inflation Factors λ for all EWAS. Supplementary Table 5. Look-up of CpGs in previous AD DNAm studies. Supplementary Table 6. Experiment-wide significant AD associated CpGs in Smith et al. EC; Smithmeta: Results from the Smith et al. publication; Braak stage results for London1, London2, Oxford, and the meta-analysis (meta) across three datasets. Supplementary Table 7. Look-up of AD case control and Braak stage EWAS results from the Piras et al. publication in our study. Supplementary Table 8. Spearman rank correlations of DNAm and gene expression for CpG-gene pairs. Supplementary Table 9. Association of gene expression with AD case control status. Supplementary Table 10. Association of gene expression with AD Braak stage. Supplementary Table 11. Age acceleration linear regression results including DNAm PCs and genetic PCs as covariates. Supplementary Table 12. Meta-EWAS Results, comparison of Smith et al. with meta-EWAS using our methodology on London1 and London2 datasets. Supplementary Table 13. Meta-analysis across Oxford, London1, London2, including random effect meta-analysis results, and I2. Supplementary Table 14. Meta-analysis across Oxford, London1, London2 - Comparison of results using a threshold of 65% and 80% for the bisulfite-conversion efficiency in the Oxford dataset

Genes (17): COMMD3, EXT1, GASK1B, ARID3B, DUSP5, SLC13A5, MYO1C, RHBDF2, MKNK1, PLAT, AMOTL1, A2M, NKD2, FAM20C, SLC38A12, ADGRG1, PCNT
Column: 13195_2023_1232_MOESM2_ESM.xlsx-STable7-Unnamed_2

Genes (38): CRK, F2, DIRAS1, MLST8, LIPE, CYFIP1, TMEM132C, FAAP20, NKX6-3, PRKCZ, SLC15A4, SLC29A3, RPL13, C10orf105, IRS2, NIPA2, CNFN, CYB5D2, B3GNT5, CAMP, COL4A1, ANK1, OBSCN, MCF2L2, PRF1, FLT3LG, IBA57, ACOT7, MYO1C, TIMM22, TENT5A, SPG7, ANKFY1, STARD13, ALDH16A1, ABR, PALD1, KL
Column: 13195_2023_1232_MOESM2_ESM.xlsx-STable8-Unnamed_1

Genes (39): NIPA2, C10orf105, ANK1, PRKCZ, KL, FAAP20, ABR, F2, PRF1, SLC15A4, OBSCN, CNFN, B3GNT5, ANKFY1, PALD1, CRK, LIPE, TIMM22, ACOT7, IRS2, DIRAS1, FLT3LG, COL4A1, SLC29A3, RPL13, IBA57, NKX6-3, TMEM132C, MCF2L, MLST8, MYO1C, MCF2L2, ALDH16A1, CAMP, CYB5D2, STARD13, SPG7, TENT5A, CYFIP1
Column: 13195_2023_1232_MOESM2_ESM.xlsx-STable9-Supplementary_Table_9_Association_of_gene_expression_with_AD_case_control_status; 13195_2023_1232_MOESM2_ESM.xlsx-Stable10-Supplementary_Table_10_Association_of_gene_expression_with_AD_Braak_stage

Genes (10): CYB5D2, PRF1, PRKCZ, FLT3LG, ANKFY1, ANK1, TENT5A, DIRAS1, PALD1, MYO1C
Column: 13195_2023_Article_1232.nxml--Gene
Caption: with gene expression levels of the annotated gene(s) according to the Illumina manifest (v1.0 B**5**)  Experiment-wide significant Spearman rank correlations between CpG DNAm and gene expression levelsPRKCZANK1DIRAS1MYO1CFLT3LGPALD1PRF1CYB5D2ANKFY1TENT5A

Paper: PMC10163801
